Paper: PMC12793770
Source: Rummagene, which extracts columns of genes from supplementary tables. Genes are given as human symbols even where the study used another organism, and not in the table's order.

Column: main.nxml-Table_2-Protein
Genes (10): ABHD17C, PCSK9, CD44, SLC7A11, MTDH, STAT3, HK1, AKT1, CD36, PHF2

Column: main.nxml-Table_3-Target_protein
Genes (6): PPT1, PCSK9, ZDHHC7, TEAD3, FASN, TEAD2
